Source: Rummagene, which extracts columns of genes from supplementary tables. Genes are given as human symbols even where the study used another organism, and not in the table's order.

Genes (529): ACSL1, USP13, RTN1, TXNDC11, MYBPC1, TOX, SLIT3, PALLD, NOTCH3, NEDD9, ADAM28, SH3RF1, B2M, RPL13, TBC1D9, MYO5A, WDFY4, TANC1, BEST3, ANO2, ST6GAL1, PEBP4, LHFPL6, LAMA4, SORBS1, FYN, MMRN1, NEURL1B, GBE1, SPTBN1, TFEC, ARHGAP15, PTPRF, MYOZ2, TNNT3, FUT8, SLC9A9, CAMK1D, RPL11, BCL2, AGBL1, COLEC12, SHANK3, RASGRP3, CD74, ERG, CDC42SE2, FBXL7, AUTS2, INPP4B, CACNA1C, SLIT2, NAIP, PHLDB2, APP, TNFAIP8, NLGN1, FGF13, CA3, PTPRB, ACTN2, ADCY2, GRK5, SIPA1L3, NXN, AGL, STK10, ABCA6, XPO4, SNTG2, RPL41, ARHGEF28, PDGFRB, EMC10, RPL7, IQGAP2, GUCY1A2, NFASC, CSDE1, ABLIM3, YBX3, BICC1, TXNDC5, ITGA1, CFL2, RIPOR2, COL6A3, CDH13, SUB1, MYO1B, ABI3BP, MEGF10, EFNA5, PLCE1, DAPK1, ADH1B, NAV2, NEB, PRKG1, PPARG, LRBA, CTNNA3, FOXP1, HS3ST5, FRMD4B, PAX7, LAMA2, SMAP2, GPM6A, ITGA9, AMPD1, PNPLA2, CASQ2, EIF1, EPS8, ABCA9, ESRRG, NCOA3, SLN, PROX1, UQCRB, DOCK5, PDE3A, TNS3, PDGFRA, FLI1, PRKAR2B, CALCR, DOCK10, EPB41L4A, CHN1, FMN1, SH3KBP1, BCL11B, PRICKLE1, RPS23, EPB41L2, TPM3, ABLIM1, NHS, COL4A2, FCHSD2, GPC6, GXYLT2, LPP, COBLL1, SASH1, YBX1, ANKRD10, MPP7, MGST1, PTGER3, DMXL2, CAPN3, MECOM, FAM110B, PKHD1L1, GMDS, PRKCH, TRAF3, MYL1, SRP14, GHR, PKP4, MYH7B, EEF1A1, HMCN2, CLCN5, MYL12A, PDZD2, MS4A6A, ARHGAP42, LRRK1, ABCA8, CMYA5, EGFL7, TJP1, CCND3, FBXO32, COL1A2, MYL11, RPL15, NRP1, PLSCR4, FNDC3A, SMPX, ARHGAP24, DENND2B, CDK6, SMAD1, RBPJ, TENM4, MATN2, EIF4E2, AQP7, MRC1, ITPR2, OSBPL3, SLC7A6, PID1, CIITA, RPL35, ETV6, ARLN, TBXAS1, LMO7, MYOM2, SOX5, PREX2, AFDN, RELN, BMP2K, RBM47, AKAP6, MAST4, FLRT2, PLXNA4, MYOT, PDZRN4, DCLK1, LRMDA, CCDC88C, ZEB2, TNNT1, LDB2, SPRED1, NRG3, SLFN12L, ZSWIM6, VKORC1L1, RBPMS, RPL26, VIT, MYOM3, KCNN3, SGCD, DCN, RHOBTB1, SLC22A3, PLCB4, RPL13A, DES, IGFBP7, ITGA4, TRIM54, GLI3, OSBPL6, ELK3, EMB, EHBP1, RPL19, PPP1R9A, DACH1, PDLIM5, ANKRD1, VOPP1, TBC1D22A, HSPB3, SKAP1, CYYR1, KALRN, CADM2, MAPK10, CNTN4, NRAP, ZNF521, GAB2, PAK3, KLHL41, MYO1D, EDNRA, CAVIN4, TRDN, RPL34, ITGA6, TP63, PDE3B, DENND2A, TMEM178B, RGL1, FRY, RERG, GAREM1, MYOM1, TENM3, PLCG2, CSRP3, BIN1, CDH4, CHST11, BMPR1B, PDE4D, INPP5D, ZBTB7C, PXDN, PLCL1, PRUNE2, ARHGAP28, ARL15, MYPN, AOAH, TLN2, ADIPOQ, SYK, DLC1, PTPRM, RUNX1, OBSCN, MYH3, CAP2, ARHGAP29, COL19A1, SOX6, DTNA, MAGI1, ASPH, SEPTIN6, GNG7, COL4A1, NEGR1, FYB1, SIK2, PTPRJ, ZEB1, VAV3, WNT5B, ACACB, MEOX2, DOCK4, TRIM55, ITGAL, CHRNG, CCSER1, MCTP1, ELMO1, TCF7L2, PLIN1, TANC2, SVIL, NR2F2, TACC2, ABCA10, MDM2, PLA2G4C, TPM2, CASZ1, RPS27A, GSE1, F13A1, RPL7A, EBF2, BNC2, ARHGAP31, DMD, RAB31, SLC8A1, ATP8B4, SNED1, RABGAP1L, MYO18B, PARD6G, TNXB, SVEP1, GAB1, FNBP1, DIPK1A, FRMD3, FRMD4A, RASGRF2, KIF1B, FBXW7, ARAP2, RPS27L, STOX2, RYR1, EML4, TSHZ2, DENND1B, FBN1, UTRN, DEPTOR, PLCB1, RUNX1T1, KAZN, PTPRE, CHRNA1, APBB2, GRK3, MTSS1, ATG7, TCF4, SPATS2, CPED1, PALM2AKAP2, ADGRL4, CRYAB, MYL3, RALGPS2, ROBO2, RASAL2, TENM2, RBMS3, SLC20A2, GNAQ, RPL17, ANKRD44, CD247, DOCK8, ZDHHC14, VWF, SLC22A23, PTPRC, RHOH, RPL21, COL5A2, KCNQ5, STAC3, CYRIB, TFPI, FLT1, NAV1, DOCK2, DENND2C, PCED1B, MEF2C, NRP2, CLMN, LDB3, DOCK9, CACNA2D1, LIMA1, TNS1, SGIP1, ST8SIA1, EBF1, RNF213, CNTNAP3B, SMOC2, LPAR1, EPAS1, SPECC1, LYN, FTH1, GPAM, DENND5B, KANK1, SEMA6A, ASB5, PGM5, RBFOX2, RTN4, GYG2, NCAM1, RBFOX1, PDLIM3, TOP6BL, KIAA1217, PLIN4, MARCHF1, MLIP, TC2N, TTN, SNX29, RYR3, EGF, COL15A1, ERBB4, ARPP21, ITK, SEL1L3, RGS6, COL21A1, CD36, CARD11, EGFLAM, PPFIBP1, KIAA1671, NOVA1, ATP2A1, PRRX1, ST6GALNAC3, IKZF1, MYBPC2, SPATS2L, CALD1, PTCH2, GAS7, SLC16A7, SYNPO2, PITPNC1, PLXDC2, PREX1, PTPN12, ANK3, ANTXR1, TPD52, ROR1, RHOJ, MYH7, EMCN, PIP4K2A, LRRC2, PECAM1, SYNE2, EGFR, MYH2, USP54, RPS12, PDE4DIP, GUCY1A1, PDE1A, GNA14, PARP8, NEXN, MYH1, LIMCH1, THEMIS, PARD3B, PLAAT3, ATP2A2, DST, TMEM132C, FILIP1L, DISC1, MLXIPL, FLNB, PTPRG, PTPRS, APBB1IP
Column: 43587_2024_645_MOESM2_ESM.xlsx-Supplementary_Table_3-genes

Genes (286): LRP4, GAS2, FTH1, MLF1, PSD3, GADL1, TMSB4X, SYNPO2, TLN2, B2M, TMA7, SLC8A3, FAM110B, CMYA5, PGM1, ETV5, HS3ST5, RHOBTB1, IRAK2, GPI, CSRP3, TRDN, ARLN, CHRNA1, PXDN, MYOM2, UQCRB, AKT3, ARHGAP24, TMEM233, NCAM1, MAML2, CFL2, MUSK, PEBP4, MAP3K7CL, RTN4, PLXDC2, MDFIC, MYL12A, KLHL41, CADM2, SH3PXD2A, PRKCH, DTNA, RPL11, LIMA1, TPRG1, NOS1, LAMA2, FILIP1L, COL4A5, MYOM1, MYH7B, TPM1, NUPR1, SYNE2, MACF1, SPTBN1, NSG2, CD74, RPL35, C1orf21, COL4A6, EMC10, PTPRE, DCLK1, SETBP1, HLA-A, LMO7, EIF4E2, CRIM1, TNNT3, EXOC6, DEPTOR, GRAMD1A, CASQ2, SLC20A2, MYH3, SLC7A13, DOCK9, HS6ST2, PRUNE2, GGT7, RYR2, FER1L6, RPS27L, AGL, PTPRG, KAZN, FOCAD, ANKRD1, CAVIN4, PLA2G4C, RNF7, DMD, SOX6, SLC14A2, EIF1, APP, NUP210L, CHN1, FLRT2, RPL7, STAC3, APBB2, MYH1, TANC2, LMOD1, PDZRN4, IGF2BP2, PTPN12, FGF13, UTRN, MYLK3, TTN, MYOT, CTDSPL, CTNNA3, TECRL, HMCN2, MYOZ2, EEF1A1, CMSS1, COQ8A, CELF2, COL13A1, PKD2L2, MARCHF1, ERBB4, ESRRG, GPC4, ZEB2, ANTXR1, RPL34, FBXL7, MEGF10, RBMS3, NEB, KIAA1217, SORBS1, NAV1, OAF, DOK5, PXDNL, RORA, MANBA, QKI, H3-3B, RPL36AL, CALCRL, TENM4, LY96, MTSS1, CALD1, GHR, MYBPC2, KLRD1, TPM2, CSDE1, SORBS2, MBNL1, AKAP11, HLA-DRA, CHRNG, SGCD, MYOF, SRP14, USP13, MYH8, ARHGAP6, TNNT1, GPC6, YBX1, ARPP19, COL4A3, PDE4D, MAP2K1, ACTC1, CA3, PLCB4, SLN, MAGI1, PYGM, ANXA2, PLCE1, RPS23, DENND2B, DIAPH2, SMPX, ACTN3, CACNA2D1, COL19A1, SLC38A1, ZNF385B, LRRC2, GDAP1, RYR1, YBX3, CD36, EGFR, AEBP2, ANK3, ST8SIA1, SLC28A1, SVIL, ATRNL1, PKIA, RPL17, NAV2, ACTN2, MYH7, NT5C2, BMPR1B, SPATS2L, INPP4B, TCF7L1, DOCK1, HLA-C, CDKL2, SYNE1, NRXN3, PHLDB2, GNA14, NEDD4, PRKG1, COL23A1, LGR5, CHRND, COLQ, THRB, SCUBE2, ATP2A2, MDM2, RPL26, PPP1R3A, HSPB3, SLC7A2, RARB, ARHGAP42, PHTF2, RPL7A, ATP2A1, ADCY2, ABCC5, ARHGAP28, MPRIP, FTL, CDK6, ATP2B1, MYBPC1, WDFY2, TPM3, RPL21, RUNX1, MYH2, USP54, KCNMA1, RPL15, AMPD1, DES, GALNT18, XPO4, RPS27A, DENND2C, EPB41L4A, MYOM3, PAX7, CLCN5, MYL3, MSH4, FBN1, BICC1, ARPP21, FMNL2, PDLIM5, GSE1, KALRN, HLA-B, RCAN2, COL14A1, CAMK2D, GALNT17, SH3RF2, GADD45A, ATP6V1G1
Column: 43587_2024_645_MOESM2_ESM.xlsx-Supplementary_Table_4-genes

Genes (421): CLNK, FNDC3A, ANLN, ACTB, ITGAX, L3MBTL4, THEMIS, RASGRP1, COLEC12, DIAPH3, IKZF1, PTK2, CPEB4, GRK3, CASK, ENOX1, TNNT1, VAV3, GAS7, BMP2K, PDGFD, MRC1, CNR2, POLQ, ASAP1, RRM2, SMIM14, ADAM28, PIP5K1B, CIITA, C1orf21, NRP1, RFTN1, MYL1, MAP4K4, MTSS1, STAT4, BRCA1, FLT3, RHOH, ST8SIA1, CAMK1D, ZNF804A, CD163, SCML4, MAP3K14, MYO1D, KANK1, LRRK1, HLA-B, SLC22A23, ITGAL, FNBP1, MS4A6A, RGL1, TXNDC5, SYNE2, MYH7, POU2F2, NUSAP1, HDAC9, KIF15, TRIO, KNL1, RNF150, EML4, WDFY3, ARRB1, FCHO2, IRF8, LRRK2, ENPP1, CENPE, BCL11B, IL2RA, CEP192, NEGR1, MELK, RAB7B, WDFY4, CDK14, BCL11A, FANCA, BIRC3, PRKCH, FBXW7, PEAK1, CNTRL, STRBP, CKAP5, KIF16B, DOCK9, GPR157, TTN, NCOA3, ANKRD33B, TPT1, TOX, NUBPL, IKZF3, PLCG2, FRMD4A, PYHIN1, FMNL2, FOXO1, DENND5B, MCTP2, NAV2, CADM1, PHACTR2, UVRAG, SEMA4D, CENPK, FYN, DIP2B, LARGE1, CENPP, VOPP1, MBP, FAF1, GLCCI1, PDE7A, GPC5, PHTF2, NELL2, GNAQ, ADAM12, ME1, RASAL2, DIPK1A, BIN2, PLXNC1, RTKN2, ADAP2, NAIP, SLC41A2, NSD2, FNDC3B, SLC9A9, PPP2R2B, ZSWIM6, RIPOR2, MSI2, SP140, ZEB2, KDM2B, HIVEP1, PCED1B, SEL1L, PTPRE, OSBPL10, TC2N, AFF3, CIT, MYO5A, IL15, ZCCHC7, F13A1, XBP1, STIL, ZNF367, RUFY3, MBNL1, FCRL5, ZNF366, PITPNC1, SLC8A1, CSGALNACT1, HRH1, JAZF1, GMDS, CPVL, PRKCQ, MCTP1, BCL6, DOCK10, CADPS2, MGLL, PAM, MAN1A2, CLEC7A, ARHGAP11B, SYNE1, STAM, SAE1, CCSER1, ETV6, RTN1, ITPKB, CD83, KLRC2, SIPA1L3, B2M, CYRIB, POU2AF1, IKZF2, DAPK1, RASA3, CKM, UBASH3B, BACH2, PDGFC, LY75, POLA1, ZNF831, TXK, TACC3, BCL2, ZEB1, BRIP1, NCALD, TPM2, EBF1, ETS1, CCDC88C, FUT8, RBL1, RASSF4, MARCHF1, SWAP70, PRKCB, RAP1GAP2, SCN9A, SELENOP, RBPJ, PTPRC, BHLHE40, PIK3CB, VAC14, CD247, TBC1D8, BLK, LDLRAD4, PDE4D, GRAP2, P2RY14, TPD52, TRERF1, EZH2, GNLY, STARD13, MYBPC1, PCNX1, CSF2RA, LMNB1, DNAAF9, KIF18B, TNNC2, FNIP2, MYBL1, SAMD3, PARP15, UTRN, INPP4B, MYO1E, NAV1, LRMDA, TMPO, NCAPG2, ATAD2, EIF2AK3, GAB1, CEP128, RALGPS2, RELB, ITSN1, BASP1, CCDC88A, ANPEP, TMEM51, CBL, DPYD, TTC39C, KIF11, BARD1, GNG7, DUSP16, STEAP1B, HCK, RPLP1, ATG7, PLCB1, ITGA4, MS4A4E, AOAH, PLEKHM3, DENND5A, BUB1B, RBM47, STK17A, SPRED1, KLRF1, KCNMA1, CAMK2D, GSAP, NUB1, TNIK, GTSE1, SAMHD1, TOP2A, SAT1, DAPP1, CBFA2T3, CAMK4, SULF2, STK39, CARD11, SEL1L3, SPATS2, ATP8B4, FANCI, NIBAN3, NPAS3, DMXL2, ARHGAP15, ZFYVE28, ARHGAP24, ABR, MPHOSPH9, NOTCH2, MYO1F, FCHSD2, DES, ZBTB46, MS4A1, WNT5B, RUNX1, FCRL1, ELL2, STK10, MB, CA3, MICAL3, PAK1, CCND3, WWP1, NEB, LEF1, FRMD4B, ZFHX3, APOLD1, RORA, HSH2D, NCAPG, KIF2A, PAX5, IDO2, TMCC3, ITPR2, SLCO2B1, MAN1A1, ASPM, TMEM131L, SLCO5A1, PALM2AKAP2, RAB8B, SETBP1, MAMDC2, RABGAP1L, PIP4K2A, ARHGAP22, BANK1, SDK1, STAG1, EAF2, ANK3, KLRD1, KLF12, JAK2, ACTA1, CERS6, LAMP3, SMC4, NDC80, HSP90B1, CHST15, CREB3L2, ITK, SKAP1, TCAP, IFNGR2, ZNF516, MYL2, AUTS2, DOCK4, LGMN, TENT5C, PLCL1, CD22, ANKRD28, CELF2, HLA-A, PRKCA, PLXDC2, MRTFA, CD163L1, SLFN12L, TFEC, ANTXR2, TGFBR3, TXNDC11, KNTC1, PLEKHG1, ABCA1, LYN, TOP6BL, CD96, SHTN1, IL7R, C1orf54, FPR3, SLC24A4, SNX29, ABCC4, PDK1, ETV3, CYBB, CBLB, PATJ, MITF, UBE2E2
Column: 43587_2024_645_MOESM2_ESM.xlsx-Supplementary_Table_5-genes

Genes (336): ADAMTS5, GPC6, ARHGEF7, CACNB2, SPECC1, FOXP1, SULF1, SLIT3, EPS8, SOX6, FLRT2, ADIPOQ, MYRIP, DCLK1, SLC8A1, PLCB1, ASPH, NKAIN2, ITGA8, ABCA10, NRP2, ABLIM3, RYR2, ZEB1, GFPT2, UTRN, MECOM, NHS, STEAP4, DOCK5, MYOCD, ERG, RASAL2, VEGFC, TGFBR3, EGFL7, ABCA8, EBF1, INPP4B, ADGRD1, TENM1, DOCK4, PXDNL, SDK1, ADGRL4, NEGR1, PCOLCE2, PPP1R12B, PTPRB, EPAS1, NOVA1, ACACB, NEURL1B, EGFR, AFDN, TNXB, FRMD3, FLNB, PRKAR2B, CDH13, SEC14L1, PALM2AKAP2, PPP1R12A, CCSER1, MLXIPL, ITPKB, GAB1, SNTG2, PLIN1, PDZD2, FLI1, KAZN, BICC1, NTRK2, BTNL9, NHSL1, PDGFRA, TLN2, LMOD1, LDB2, PAK3, PDE3A, ANO1, PLXDC2, PLIN5, CDC42BPA, ROBO2, ACTA2, MTSS1, PLCG2, SEMA6A, PRICKLE1, THSD7A, FLNA, NOTCH3, ABCA9, PLCB4, ITGA11, RGS5, SYNPO2, MAPK10, NALF1, GUCY1A2, TMEM132C, PDGFRB, PRKG1, FLT1, FRMD4B, LAMA2, ARL15, MFAP5, LPL, PARD3B, ARHGAP15, GRK5, ARHGAP29, ABI3BP, MRTFB, ASAP1, PLCL1, TPM1, RASGRF2, RBPMS, ADGRF5, RGMA, DOCK9, CARMIL1, TENM3, CFH, KCNMA1, FAP, FRYL, ST6GALNAC3, LYST, PRKCH, ANO2, PIK3R3, MCAM, CD36, SORBS2, NEBL, NFASC, RAPGEF1, PLAAT3, TBX2, PDZRN4, SMURF2, IGF1, PKP4, TENM4, FOXP2, EMCN, BMPER, MATN2, SCARA5, FRY, ABCA6, DNM3, MYH9, PLIN4, MCF2L, PID1, PCDH9, RGS6, GAB2, SLIT2, TNS1, PLXNA4, CMIP, MEOX2, CTNNA3, ARHGAP24, PTCH1, PECR, SORBS1, RORA, SLC19A3, CACNA1C, BMPR1B, TANC1, SDC2, ITGB4, ABCC9, STK32B, BCL2, PDE3B, ARHGEF28, CYYR1, COL5A2, MYH11, ADGRB3, PITPNC1, AUTS2, GALNT18, LDB3, NLGN1, SLC9A9, CRIM1, DIPK2B, EPB41L3, MAGI1, COL6A3, SHISA6, ZFHX3, CELF2, DST, CD55, FHOD3, GFOD1, RAPGEF5, COL15A1, PNPLA2, CNTNAP3B, SYNE2, PRDM16, EFNA5, PTGIS, ITGA6, MGST1, COBLL1, MYO1B, ELMO1, WDPCP, PREX2, PPARG, ARHGAP31, GHR, COL21A1, TRIO, CCDC3, KANK1, IGFBP7, EXOC6, PCSK5, ADH1B, PIK3C2B, DCN, UST, ST6GAL1, A2M, NRP1, PTCH2, GRK3, ROR1, ACSL1, RALGAPA2, EFNB2, MGLL, NTRK3, MEF2C, DMD, ABLIM1, ROBO1, EGFLAM, EHBP1, FOXN3, PTGER3, CAMK1D, SOX5, PTPRF, DACH1, CBLB, VKORC1L1, ZBTB7C, AKAP6, BOC, CCDC85A, MSRB3, APBB1IP, WTIP, NCAM2, SHANK3, RCAN2, LHFPL6, PDE1C, SEMA3C, ITGA7, STOX2, PRRX1, CALD1, ERBB4, BNC2, SREBF2, LRRFIP1, FSTL1, MYOM1, PTPRM, PECAM1, FBN1, TJP1, MYO10, CNTN4, TENM2, GYG2, FGD4, HUNK, KIAA1217, SLC22A3, PFKFB3, SH3RF1, NOS1AP, TAGLN, KIAA1671, ITPR2, ARHGAP42, ITGA1, KCND2, LRRTM4, GPAM, CLMN, GNAQ, TBC1D12, DLC1, VWF, DGKG, HMCN2, SMOC2, EDNRA, GAS7, KLF5, AQP7, TLL1, KCNB2, SIK2, ST8SIA6, ARHGEF3, LAMA4, PPP1R16B, MCTP1, SLC16A7, LPAR1, TCF7L2, NR2F2, MAST4, NTM, CREB5
Column: 43587_2024_645_MOESM2_ESM.xlsx-Supplementary_Table_6-genes

Genes (633): ABCA6, ACKR1, ARL15, RNF144B, LMO3, EFEMP1, SLC25A48, SLC9C1, PXDNL, RBFOX1, TACC2, ADAMTS2, NTRK3, ATP5PF, RNF220, RGCC, PRKAR2B, SHANK3, TPO, RPL13, SMAD6, PLEKHA5, PRAG1, SMOC2, CDH5, SEMA3C, LSP1, TLL1, SPAG17, SETBP1, KCNQ3, AZIN2, SEC14L1, SIK2, SVIL, PDZRN4, TMEM51, TRHDE, OPN4, UST, PODN, WARS1, MGLL, ROBO1, GPC6, PIK3R3, PGM5, ABLIM3, STK32B, PKD1L1, EFNB2, NR2F2, DCLK1, CECR2, MME, FLRT2, PLPP3, MYOCD, CPA6, PPL, LRFN5, ARHGAP15, LEPR, RYR2, DCBLD1, PLCL1, TPST1, TGFB2, OAZ1, NALF1, ANO1, PAK3, EMC10, LBH, RPL35, RET, RAD51B, STAT4, AMPH, RGMA, LTBP2, NRXN3, IRS2, FBN1, OPCML, GGT5, ADAM19, FBXO34, MYO1B, MATN2, DGKG, MYO3A, PDE1C, DACH1, DOCK5, ABLIM2, NTNG1, CNKSR3, GRIN2A, SH3RF2, PFDN5, BNC2, NME2, CNGA1, NDUFB11, ABCB11, CNTNAP3, TESK2, KCNIP1, CDH13, ST8SIA4, GHR, ATP2B1, PTGER3, ZC4H2, STOM, COL3A1, FGF7, MRTFB, DOCK8, SMURF2, HS3ST3A1, PAWR, SLIT3, PLIN4, PTGIS, LSAMP, ABCA9, LYST, NRP1, GPM6A, PLCG2, LMOD1, ACSL4, NEBL, C7, ROBO2, SLC1A3, SPNS2, RAPGEF1, CNTN4, PTCH2, PDGFRA, MEST, RPS10, DAPK2, RASGRF2, ACVR1C, GFOD1, MSR1, DAAM2, GRM8, CCBE1, CMKLR2, KAZN, IFNAR2, STEAP4, MN1, SEMA5A, MLIP, SH3BGRL2, NEK10, APOD, SLC19A3, KCNS3, CCN5, RNF24, SREBF2, HUNK, RERGL, ADGRB3, ADGRF5, WTIP, GIPC2, GPAM, RGS5, RPL9, NAV3, KCND2, PID1, RABGEF1, EPHA4, SRGN, PPP2R2B, ACTA2, NOSTRIN, INPP4B, GAPDH, GALNTL6, PPM1H, TENM2, ICA1, ROBO4, ANAPC11, CDH8, CYP7B1, LMX1A, C1QTNF7, PRDM6, ANTXR2, COLGALT2, NOVA1, AGTR1, PCSK5, ACKR3, BOC, MCAM, PLAAT3, SULF1, ITGA1, RASGRP3, DNM3, CMSS1, NET1, ITGB8, MYH11, ZNF366, PLCXD3, PRDM16, THSD7A, PDGFB, FN1, SLIT2, ITGA6, EPHA3, DOCK4, NPNT, FRMPD4, ANO2, SLC24A3, SYCP2L, UQCR11, RBPMS, FNDC1, RAPGEF4, F8, ANOS1, ATP5F1B, ZBTB7C, FREM1, CADPS, STOX2, PDIA5, PDE3A, ADGRD1, GPD1, ADRA1B, SH3RF1, COL15A1, NPFFR2, COL6A6, SORBS1, PLEKHA7, LRRTM4, TRIM54, SLC16A12, MYO5C, EGFR, RAPGEF5, CDK17, SRGAP1, CPM, ARPP21, CACNA1A, NHSL1, BMPER, TNC, PCOLCE2, NMNAT2, RCAN2, FRMD4B, PTCH1, TMA7, MFAP5, TOX, FAM162B, SCARA5, DPY19L2, NAV2, HIPK2, NOS1AP, RAB3C, MMP28, TBX2, PCDH9, LHFPL2, RYR1, VEGFC, NDUFA1, FLI1, SCN7A, TSPAN7, LMO7, TRIM9, FAT3, CLDN5, GAREM1, PDGFRB, CGNL1, CREB5, PAMR1, TMEM163, ADAM22, DPP6, PLIN1, PCSK6, PTGFR, PLD5, EPS8, HACD2, ARHGEF17, HTR4, SGCZ, ADAMTS6, EDA, PDE8B, FAM20A, KIAA1549L, PIP5K1B, KCNB2, MARCHF1, ARHGAP24, AXL, ADGRG6, DHRS3, VWF, GTF2IRD1, ANXA3, FMO3, CNTNAP4, PLCE1, MGST1, ABCC9, SNTG2, GFPT2, MECOM, KIRREL3, RAI14, RPS12, SGCD, AJAP1, POSTN, MAN1A1, VGLL3, MYPN, CA8, CHN1, RARRES1, HOMER1, ITGB4, PPFIA2, NUAK1, CHRM3, SLC1A1, CDH19, CNBD1, PKP4, PDE4D, LRRC7, DGKI, RPL11, MCTP1, KCNMA1, GPC3, CHST9, CCDC3, ARHGEF28, CAMK1D, ARHGAP22, FHL5, PECR, NEGR1, MCF2L, GJC1, ALDH1A2, PKM, LNX1, EMCN, AQP7, TNFSF14, KCNT2, HTRA3, NDUFA13, CCDC85A, TRDN, GLI2, NKAIN2, BTNL9, FLNA, MARCHF3, ADCY2, COL6A3, SPAAR, LAMB1, JPH2, CDH2, MYOC, KANK1, NFASC, ITPR2, OBSCN, TNFAIP6, MYRIP, SPRED2, KANK3, NTM, GPR176, HMCN2, PTPRF, GAB1, DENND2C, COL5A2, NDUFB7, ST6GAL1, SPECC1, LPAR1, MYOM1, TSPAN18, MTMR8, ITGBL1, EPAS1, ABI3BP, FILIP1L, IGFBP6, NLGN1, LOXL2, FRMD3, ZFHX3, AMPD1, FLT1, C3, NOTCH4, TP63, DENND3, ATP5F1E, FRY, ANK2, ADGRL4, PCNX2, LPL, PLAT, LIPE, DPF3, EDNRA, EGF, DPT, RBM20, ITPKB, SLC4A7, ABCA8, GPX4, PTPRB, CLIC5, SORCS2, PLVAP, EYA2, LRRC4C, SEMA6A, GLI3, RIMS1, DGKB, MAN1C1, GULP1, TNIK, NOTCH3, RAMP3, TSHZ2, ABCB1, MET, PDGFD, SH3BGR, CNTNAP3B, SYNPO, LAMC1, TESC, PODXL, COL21A1, KDR, COL4A5, PNPLA2, NHERF2, ABCA10, CYRIB, CNIH3, MYOZ1, FMNL2, PLIN5, ADAMTSL2, LUZP2, COL6A2, ACACB, NR5A2, DOCK10, MBOAT2, FAP, SVEP1, SEMA3A, TNXB, ID1, STUM, NID2, EPB41L3, MRC2, ACSL1, KLF5, COL24A1, THBS4, F3, NRP2, PFKFB3, CD55, ADCY4, FRK, COL8A1, ST6GALNAC3, KCNMB2, COL27A1, KIAA1671, CERS6, KCNH1, SLC9A9, TJP2, PRICKLE1, RGS6, FBXO32, NEURL1B, CXCL10, JCAD, PALLD, CDH18, PROCR, TSPAN5, BMPR1B, RNF144A, COL5A3, COL4A3, HHIP, MLXIPL, LUM, IL1R1, ADAMTS3, RPS15, IL16, LIN7A, FBLN1, NREP, TBC1D12, DPP4, TMEM132C, CACNB2, PRRX1, CTNNBIP1, EGFLAM, PLXDC1, ZFHX4, RIPOR3, LAMA2, CMIP, EEF1D, CFD, GYG2, PLXNA4, PCDH11X, PRG4, GCNT2, BICC1, MSI2, SORBS2, ANGPT1, ADAM12, RPS29, DMD, BAALC, ETFB, AGBL1, AKAP6, ADAMTS17, SHE, ST8SIA6, TENM3, TENM4, PAG1, SDK1, TRPC6, BHLHE40, CCSER1, FBLN5, GUCY1A2, TBC1D4, ABCC4, TIE1, MTLN, EGLN3, SPON2, COL11A1, GRK3, COL23A1, MYO10, AOX1, NIBAN1, ADIPOQ, PIK3C2B, CDON, GPRIN3, SLC22A3, CP, ADAMTS5, PALM2AKAP2, SYTL2, ITGA8, MAPK10, RPL30, FHOD3, PDZD2, PPP1R16B, COX7A1, STEAP1B, NOX4, ITGA11, LRRC1, CFH, PDE3B, GRIP2, ZC2HC1B, SLC4A4, EPHA7, FSTL1, ST8SIA1, ACTG1, MTSS1, CDH6, AGBL4, PPARG
Column: 43587_2024_645_MOESM2_ESM.xlsx-Supplementary_Table_13-GeneID

Genes (207): EEF1A1, FHL1, TYROBP, PFKM, RPL3, MYOT, HLA-DRB1, LGALS1, C1QB, MS4A6A, AIF1, APOBEC2, PPDPFL, CORO1A, LYZ, CTSB, GAPDH, C1QC, DCN, MYH9, EGFL7, MGP, C1S, CTSC, TTN, COXFA4, CAV1, SLC25A4, CSRP1, LDB3, TMSB10, LAPTM5, FHL3, SPARCL1, ACTA2, ENO3, TPM3, PYGM, AEBP1, HLA-A, HSPB8, AHNAK, MYOZ1, HLA-E, TCAP, ATP2A1, ACTB, YBX3, HLA-B, CD74, ACTN4, CAVIN1, FN1, HLA-DQB1, MB, COL1A2, MYL11, PTPRC, MYF6, FBLN2, RNASE1, NOTCH3, FLNC, BIN1, TNNT1, PECAM1, STAT1, TAP1, TNNC2, LCP1, HLA-DRA, PLAC9, CLU, FTL, FSTL1, TNXB, COTL1, CRIP1, PGAM2, CCL14, IGFBP4, SLN, HLA-DPB1, VWF, DSTN, NRAP, FBLN1, PDLIM5, COL6A2, COX7A1, CRYAB, FTH1, EHD2, ACTN2, AQP1, CASQ1, APOE, PDLIM3, IFITM2, MMP9, JCHAIN, GPX3, ACTA1, CCDC80, S100A6, HLA-DQA1, MYOM2, APOD, COX5A, IGFBP5, RPLP1, MYBPC2, TNNC1, IGFBP7, CTSS, PDE4DIP, STRIT1, AMPD1, CTSZ, LTBP4, SERPING1, MYL6, HLA-C, CLDN5, OBSCN, FABP3, PLAAT4, TPM2, CORO6, CXCL9, ITGB2, GBP1, COL6A1, DES, COX5B, ADA2, A2M, CCL5, CKM, B2M, HLA-DPA1, IFITM3, TNNT3, PTMA, MYBPC1, GSN, MYL2, ADH1B, HSPB1, MYH7, EPAS1, MYL1, CD81, TPT1, UQCRB, CCL18, LRP1, CRIP2, TRIM54, COX6A2, TMSB4X, CALD1, CCN5, ACKR1, C1R, KLHL41, UQCR11, TRDN, CHCHD10, ID1, GAMT, STAC3, MYL9, SMPX, S100A4, TIMP3, HSPB7, CST3, ATP2A2, SPARC, CD34, AK1, TNNI1, CA3, VIM, IFI30, CD53, ADIRF, IGFBP6, HLA-DMB, TPM1, CFD, S100A10, TNNI2, PPP1R27, TYMP, MYH2, COL18A1, CMYA5, CSRP3, RYR1, MFAP5, NEB, TAGLN, FLNA, C3, CXCL14
Column: 43587_2024_645_MOESM2_ESM.xlsx-Supplementary_Table_14-genes

Paper: PMC11257986
